Source: Rummagene, which extracts columns of genes from supplementary tables. Genes are given as human symbols even where the study used another organism, and not in the table's order.

Genes (122): DOK6, KATNAL1, MDGA1, TTLL7, UNC5C, CACNA2D1, TSHZ3, ERG, MYOCD, MYOZ3, HOXA5, PHACTR1, CPT1C, NUDT10, TRIM61, PKNOX2, YPEL4, ADAMTSL3, LRRN2, MKX, CASQ1, CAND2, NFATC4, TDRD10, BCHE, KCNMA1, PCDH9, ARHGAP20, DYNC1I1, ABCC9, FAM124B, GLI3, CMYA5, ZFHX4, EPM2A, ARK2C, AKAP6, CDON, FAM13C, PLXNA4, HHIPL1, ZNF521, GFRA2, MYCT1, TMEM132E, TNN, PCDHB4, ZFPM2, TBC1D9, RUNX1T1, GPR135, ARHGAP22, FAM110B, SORCS2, NOVA2, LRRC4C, WNT9B, PLP1, RASGRF2, CCDC136, KIRREL3, DLG4, EDA2R, ZNF135, SSC5D, GPM6A, DIXDC1, SHROOM4, DSEL, NRXN2, KIAA1614, MAP9, ZFP28, NACAD, FAM124A, KIAA1755, PDE1B, ZNF471, PPFIA2, PCDHB5, MAGEL2, HOXA4, USP51, ADPRH, EBF3, MAP1A, DLG2, PDE8B, FBXL7, ANKRD53, CORO2B, ZNF483, C3orf70, MN1, SYT15, C1QTNF7, MAP7D3, ZNF660, PRICKLE1, NLGN4X, FHOD3, IGDCC4, VGLL3, CCDC89, PRRX1, ATP1B2, GREB1, FMO1, FGD5, MAGI2, CNKSR2, PYGM, PRKD1, SMAD9, ANKRD6, SMARCD3, MPPED2, TTC7B, GLI1, PCDHGA3, WNK3, PREX2
Column: CAC2-44-514-s002.xlsx-Sup_Table_S5-Supplementary_Table_S5_The_122_of_metastasis_specific_Epthelial-Mesenchymal_Transition_msEMT_genes_and_the_associations_to_well-established_gene-sets

Paper: PMC11024677
